Paper: PMC10656965
Gene lists read by software from the paper's tables and supplementary files (Rummagene). Names were converted to human gene symbols, whatever the organism studied; row order is not kept.

Column: 12920_2023_1703_MOESM2_ESM.xlsx-Table_S1-Table_S1_Sample_information
Caption: virtual samples, respectively (Fig. 1). The DNA of a total of 28 clinical samples (**S1**)  Supplementary Material 2
Genes (16): PSMD1, RPS13, RPS15, RPS16, RPS17, RPS18, RPS19, RPS20, RPS21, RPS23, RPS24, RPS25, RPS26, RPS27, RPS28, RPS5

Column: 12920_2023_1703_MOESM2_ESM.xlsx-Table_S2-Unnamed_1
Caption: virtual samples, respectively (Fig. 1). The DNA of a total of 28 clinical samples (**S1**)  Supplementary Material 2
Genes (15): PSMD1, RPS13, RPS15, RPS16, RPS17, RPS18, RPS19, RPS20, RPS21, RPS23, RPS24, RPS25, RPS26, RPS27, RPS5
